Paper: PMC9986671 (part 14 of 57)
Source: Rummagene, which extracts columns of genes from supplementary tables. Genes are given as human symbols even where the study used another organism, and not in the table's order.

Column: 41598_2023_30892_MOESM3_ESM.xlsx-GSE5281-Unnamed_752
Caption: infection (Fig. 1a and Supplementary 1). Pathway Analysis of upregulated genes showed AGE-RAGE and p5**3**  Supplementary Information 3
Genes (19): AZI2 CUTA ENHO HNRNPH3 LATS1 MECR MRPS7 NCBP2 PDE4DIP PMPCA PRMT3 PSMB6 PSMB7 RBM3 RTCA RUVBL1 SIAH2 SLC25A4 YEATS4

Column: 41598_2023_30892_MOESM3_ESM.xlsx-GSE5281-Unnamed_753
Caption: infection (Fig. 1a and Supplementary 1). Pathway Analysis of upregulated genes showed AGE-RAGE and p5**3**  Supplementary Information 3
Genes (18): AIDA AMPD2 EBP GDAP1 GGA1 GLRX5 H2AC6 IRS2 MRPS5 OSBP PIM3 RBL2 RTCB SEC22C SPRED2 SS18L2 WSB1 YEATS4

Column: 41598_2023_30892_MOESM3_ESM.xlsx-GSE5281-Unnamed_754
Caption: infection (Fig. 1a and Supplementary 1). Pathway Analysis of upregulated genes showed AGE-RAGE and p5**3**  Supplementary Information 3
Genes (17): BZW1 CCNB1 CSTF3 FGR IMMP1L KPNA3 MACROD1 MFSD6 PARVA PIH1D1 PPP2R2C PSMB4 RAB7A SLC25A6 TBC1D8 UXT ZNF689

Column: 41598_2023_30892_MOESM3_ESM.xlsx-GSE5281-Unnamed_755
Caption: infection (Fig. 1a and Supplementary 1). Pathway Analysis of upregulated genes showed AGE-RAGE and p5**3**  Supplementary Information 3
Genes (19): CASP8 CHP1 DCUN1D4 DDX51 DTYMK GLCE KANSL3 KDM2B KLHL25 KPNA4 LRP1 MRPS9 NME1 RASSF4 RECQL5 SH2D5 THRAP3 UBAC1 ZFP36

Column: 41598_2023_30892_MOESM3_ESM.xlsx-GSE5281-Unnamed_756
Caption: infection (Fig. 1a and Supplementary 1). Pathway Analysis of upregulated genes showed AGE-RAGE and p5**3**  Supplementary Information 3
Genes (17): CHORDC1 CSDE1 DSTN ENTR1 GPCPD1 MAK16 NBN NOSIP PALLD PPP2R5E RPL22 RPUSD4 SLC25A46 SMU1 TXN UNK ZNF688

Column: 41598_2023_30892_MOESM3_ESM.xlsx-GSE5281-Unnamed_757
Caption: infection (Fig. 1a and Supplementary 1). Pathway Analysis of upregulated genes showed AGE-RAGE and p5**3**  Supplementary Information 3
Genes (19): ANKHD1-EIF4EBP3 CDH12 CXXC1 DBT G2E3 KLHL24 KPNA1 LZTFL1 NOL9 PSMB5 PTDSS1 RAD51D RPS27 SLC12A6 SLC25A42 TCOF1 TMSB10 UTP18 ZNF566

Column: 41598_2023_30892_MOESM3_ESM.xlsx-GSE5281-Unnamed_758
Caption: infection (Fig. 1a and Supplementary 1). Pathway Analysis of upregulated genes showed AGE-RAGE and p5**3**  Supplementary Information 3
Genes (19): ANKRD49 ANP32E B3GNT9 B4GALT7 CCNA2 DOT1L IFT80 KATNB1 PIM2 PPP2CA PSMB2 PSMB3 RPS7 SCFD2 SLC38A1 TAF4B TOPBP1 TUFM ZFP1

Column: 41598_2023_30892_MOESM3_ESM.xlsx-GSE5281-Unnamed_759
Caption: infection (Fig. 1a and Supplementary 1). Pathway Analysis of upregulated genes showed AGE-RAGE and p5**3**  Supplementary Information 3
Genes (18): AGTPBP1 CAMK2B CREB1 CYCS EMC1 FAM24B FOXK1 H4C8 KPNA2 MATR3 NFX1 PGRMC1 PSMB1 RBM7 RPL24 SCAF11 TMEM68 ZNHIT6

Column: 41598_2023_30892_MOESM3_ESM.xlsx-GSE5281-Unnamed_760
Caption: infection (Fig. 1a and Supplementary 1). Pathway Analysis of upregulated genes showed AGE-RAGE and p5**3**  Supplementary Information 3
Genes (19): ADCK5 ALG10B ANAPC7 CLIP1 CSTF1 ENTPD5 H2BC5 HNRNPH3 IK LSM14B MAPK1IP1L POLR1F PSMB1 RABAC1 RCN2 RNF41 SERTAD1 STOML1 ZBTB41

Column: 41598_2023_30892_MOESM3_ESM.xlsx-GSE5281-Unnamed_761
Caption: infection (Fig. 1a and Supplementary 1). Pathway Analysis of upregulated genes showed AGE-RAGE and p5**3**  Supplementary Information 3
Genes (17): AIDA BUD23 EMC2 GORASP2 IQCH LEF1 NUCLEOLIN RBM27 RNPS1 SERTAD2 SFMBT2 SRCAP SRSF11 STIM1 UBALD1 VPS33A ZBTB40

Column: 41598_2023_30892_MOESM3_ESM.xlsx-GSE5281-Unnamed_762
Caption: infection (Fig. 1a and Supplementary 1). Pathway Analysis of upregulated genes showed AGE-RAGE and p5**3**  Supplementary Information 3
Genes (17): AP2S1 ATM DPH5 ENTPD6 GPBP1L1 LRP6 MADD MAPRE2 POMP RBL2 RBM25 RBX1 SYPL1 TBC1D5 UBALD1 ZCCHC8 ZNF222

Column: 41598_2023_30892_MOESM3_ESM.xlsx-GSE5281-Unnamed_763
Caption: infection (Fig. 1a and Supplementary 1). Pathway Analysis of upregulated genes showed AGE-RAGE and p5**3**  Supplementary Information 3
Genes (18): ACAP2 ATP6V0C EMC7 FTSJ1 GNPAT INVS IQCK IRF1 MIEN1 NUCLEOLIN PHPT1 PRDX2 SCAND1 TFPT TRMT10C TRPM7 YWHAB ZCCHC7

Column: 41598_2023_30892_MOESM3_ESM.xlsx-GSE5281-Unnamed_764
Caption: infection (Fig. 1a and Supplementary 1). Pathway Analysis of upregulated genes showed AGE-RAGE and p5**3**  Supplementary Information 3
Genes (18): AVPI1 CHD6 COPB2 ERP29 FAM168B HBS1L LMLN MAP4 MAPKAPK3 MRTO4 NUP50 PET100 PPP1R3E PRDX4 RBL1 TMEM121B TTPAL ZNF226

Column: 41598_2023_30892_MOESM3_ESM.xlsx-GSE5281-Unnamed_765
Caption: infection (Fig. 1a and Supplementary 1). Pathway Analysis of upregulated genes showed AGE-RAGE and p5**3**  Supplementary Information 3
Genes (18): ANKRD17 ANKRD40 COPA GNA11 HMGB3 MAPKAPK5 MDH1 NCDN NPM1 PRDX1 PREB RAB7A RALGDS RBM14-RBM4 RFT1 TBC1D7 TENM2 TP53INP2

Column: 41598_2023_30892_MOESM3_ESM.xlsx-GSE5281-Unnamed_766
Caption: infection (Fig. 1a and Supplementary 1). Pathway Analysis of upregulated genes showed AGE-RAGE and p5**3**  Supplementary Information 3
Genes (18): ANAPC5 ATP2A2 CSTB DNLZ JUND MMADHC NFYB NT5DC3 PHPT1 RRBP1 SH3BP2 TRAP1 USP9X YIPF2 YKT6 ZCCHC9 ZFAND2A ZNF678

Column: 41598_2023_30892_MOESM3_ESM.xlsx-GSE5281-Unnamed_767
Caption: infection (Fig. 1a and Supplementary 1). Pathway Analysis of upregulated genes showed AGE-RAGE and p5**3**  Supplementary Information 3
Genes (19): ANAPC5 CLCN3 CUL7 EMG1 FZD7 HES1 KPNB1 LRRC8D MTR NFYC NUS1 PFDN5 SLC20A1 STAT3 STX1A TRMT10C YIPF3 ZFAND2B ZNF551

Column: 41598_2023_30892_MOESM3_ESM.xlsx-GSE5281-Unnamed_768
Caption: infection (Fig. 1a and Supplementary 1). Pathway Analysis of upregulated genes showed AGE-RAGE and p5**3**  Supplementary Information 3
Genes (17): ACVR1B CLASP1 CRIPT GATAD2A HMGB1 IARS2 ITPR1 KPNB1 LRRC58 MTX3 NPL PA2G4 PET100 SRA1 SUPT4H1 UBC VAC14

Column: 41598_2023_30892_MOESM3_ESM.xlsx-GSE5281-Unnamed_769
Caption: infection (Fig. 1a and Supplementary 1). Pathway Analysis of upregulated genes showed AGE-RAGE and p5**3**  Supplementary Information 3
Genes (16): ANKRD9 BCL7A BYSL GLO1 HUWE1 KANK3 MDH1 NAA25 PTTG1IP RLF RNASEH2B SLC25A23 STOML1 TCEAL8 WTAP XPO7

Column: 41598_2023_30892_MOESM3_ESM.xlsx-GSE5281-Unnamed_770
Caption: infection (Fig. 1a and Supplementary 1). Pathway Analysis of upregulated genes showed AGE-RAGE and p5**3**  Supplementary Information 3
Genes (18): ARID3A ATF6B ATP5PO COA8 CTHRC1 HINT3 KIAA0513 LRRC56 MDH2 MLH1 PHETA1 PMAIP1 PRDX6 PYCR1 RNASEH2A SPSB3 UBE2G1 YWHAQ

Column: 41598_2023_30892_MOESM3_ESM.xlsx-GSE5281-Unnamed_771
Caption: infection (Fig. 1a and Supplementary 1). Pathway Analysis of upregulated genes showed AGE-RAGE and p5**3**  Supplementary Information 3
Genes (19): ABHD5 ARID3B BCL7B CCNG1 CDK12 ESD ETFDH LYRM1 MAX PCF11 PDLIM5 PEF1 PPP1R14B PUM1 RPRD1B SAMD4B SNX4 SPCS2 TCEAL1

Column: 41598_2023_30892_MOESM3_ESM.xlsx-GSE5281-Unnamed_772
Caption: infection (Fig. 1a and Supplementary 1). Pathway Analysis of upregulated genes showed AGE-RAGE and p5**3**  Supplementary Information 3
Genes (16): ARL3 CDK13 DHX34 EMC2 ESD FYRD1 GUK1 NPTN OGA PIKFYVE SLC12A4 SPCS1 TAF10 TTLL5 YIPF6 ZNF544

Column: 41598_2023_30892_MOESM3_ESM.xlsx-GSE5281-Unnamed_773
Caption: infection (Fig. 1a and Supplementary 1). Pathway Analysis of upregulated genes showed AGE-RAGE and p5**3**  Supplementary Information 3
Genes (18): ACVR2A ARL2 ARSK ATP6V0E2 CAPZA1 CHMP1B CPEB3 GLMN HELQ MAZ MBOAT7 PDE10A PSMC4 RBM14 RNF113A TARDBP TMCO1 UBAC2

Column: 41598_2023_30892_MOESM3_ESM.xlsx-GSE5281-Unnamed_774
Caption: infection (Fig. 1a and Supplementary 1). Pathway Analysis of upregulated genes showed AGE-RAGE and p5**3**  Supplementary Information 3
Genes (18): BAIAP2 CBX5 CCT6A CLCN5 DBR1 ENSA FAM168A GLRX5 KANSL1L LYRM7 NBR1 NEURL3 RITA1 SWI5 TMEM60 UBFD1 ZNF544 ZNF800

Column: 41598_2023_30892_MOESM3_ESM.xlsx-GSE5281-Unnamed_775
Caption: infection (Fig. 1a and Supplementary 1). Pathway Analysis of upregulated genes showed AGE-RAGE and p5**3**  Supplementary Information 3
Genes (18): ABHD17B ANKRD28 ASNS BAX BCKDHB BYSL CAPZA2 CBX3 LMLN MERTK MPI RPS28 SRRD SYMPK THADA UBXN4 UGP2 ZC3H10

Column: 41598_2023_30892_MOESM3_ESM.xlsx-GSE5281-Unnamed_776
Caption: infection (Fig. 1a and Supplementary 1). Pathway Analysis of upregulated genes showed AGE-RAGE and p5**3**  Supplementary Information 3
Genes (17): ACAT2 ATP13A2 BAIAP3 BANF1 CHERP ERICH1 FOXO3 FUBP1 GABPA KATNBL1 LSG1 NDUFA13 PEX2 RBM12 SLC31A2 SPSB3 UQCC1

Column: 41598_2023_30892_MOESM3_ESM.xlsx-GSE5281-Unnamed_777
Caption: infection (Fig. 1a and Supplementary 1). Pathway Analysis of upregulated genes showed AGE-RAGE and p5**3**  Supplementary Information 3
Genes (17): ACAT1 CCDC88C CCNT2 CHPT1 EIF2S2 FOXO1 MOB1A N4BP1 NDUFA12 PEX1 PPP2R3C PRMT5 PTGES2 RGS12 SLC25A37 TMEM59 WBP11

Column: 41598_2023_30892_MOESM3_ESM.xlsx-GSE5281-Unnamed_778
Caption: infection (Fig. 1a and Supplementary 1). Pathway Analysis of upregulated genes showed AGE-RAGE and p5**3**  Supplementary Information 3
Genes (18): ADCK5 ATXN3 CCNT1 CDK1 COQ4 CYBRD1 FAM120B GPCPD1 MDN1 MTX3 NAA16 PSMC5 PTPN9 RNF166 RPP25L XRCC6 ZER1 ZWILCH

Column: 41598_2023_30892_MOESM3_ESM.xlsx-GSE5281-Unnamed_779
Caption: infection (Fig. 1a and Supplementary 1). Pathway Analysis of upregulated genes showed AGE-RAGE and p5**3**  Supplementary Information 3
Genes (18): ATPSCKMT CCDC90B CNOT8 DHCR24 DIAPH1 HYI MPHOSPH10 MTSS2 NAA15 PABPC1L PCED1A PRMT1 PSMC3 SAT1 SPPL2B SRD5A1 UTP18 XRCC5

Column: 41598_2023_30892_MOESM3_ESM.xlsx-GSE5281-Unnamed_780
Caption: infection (Fig. 1a and Supplementary 1). Pathway Analysis of upregulated genes showed AGE-RAGE and p5**3**  Supplementary Information 3
Genes (18): ASAH1 CCNJ COQ3 EIF4G2 HACL1 LEPROTL1 LSM5 MBTPS2 MMUT PDP1 PSMC4 RNPS1 SMCHD1 SRD5A3 TSC22D2 UBE2V2 XRCC2 ZSCAN9

Column: 41598_2023_30892_MOESM3_ESM.xlsx-GSE5281-Unnamed_781
Caption: infection (Fig. 1a and Supplementary 1). Pathway Analysis of upregulated genes showed AGE-RAGE and p5**3**  Supplementary Information 3
Genes (18): ATM CCNI COQ2 CWC27 GOT1 LSM4 ODAD3 PSMC1 RB1 RUVBL1 SAP30L SERINC5 SPCS2 TFE3 XRCC1 YWHAZ ZBTB10 ZNF593

Column: 41598_2023_30892_MOESM3_ESM.xlsx-GSE5281-Unnamed_782
Caption: infection (Fig. 1a and Supplementary 1). Pathway Analysis of upregulated genes showed AGE-RAGE and p5**3**  Supplementary Information 3
Genes (18): ANP32B BRPF3 CAPRIN1 CCNA2 CHERP CYFIP1 ITFG2 NR6A1 OSBP PAICS PLEKHB2 POC1A RPL10 RTN3 SFT2D3 TATDN1 TTLL1 ZBTB11

Column: 41598_2023_30892_MOESM3_ESM.xlsx-GSE5281-Unnamed_783
Caption: infection (Fig. 1a and Supplementary 1). Pathway Analysis of upregulated genes showed AGE-RAGE and p5**3**  Supplementary Information 3
Genes (18): ANLN BRK1 CERT1 CHMP2A CNOT4 EEF2 GFPT1 MAML1 PDSS1 PEX7 PSMC2 RAB3GAP2 RNF139 RPS21 STK16 TMEM41B UCHL5 VCP

Column: 41598_2023_30892_MOESM3_ESM.xlsx-GSE5281-Unnamed_784
Caption: infection (Fig. 1a and Supplementary 1). Pathway Analysis of upregulated genes showed AGE-RAGE and p5**3**  Supplementary Information 3
Genes (18): BRWD1 CD320 CNOT6 DCAF5 EME2 INTS7 KDELR1 MEGF9 MLF1 PAGR1 PMPCA RBM8A RGCC RNF138 RPS6KB2 SERBP1 SFPQ ZBTB11

Column: 41598_2023_30892_MOESM3_ESM.xlsx-GSE5281-Unnamed_785
Caption: infection (Fig. 1a and Supplementary 1). Pathway Analysis of upregulated genes showed AGE-RAGE and p5**3**  Supplementary Information 3
Genes (18): ATR CCDC127 CCNC CNOT1 DCAF6 FAM162A FSIP1 GGCT KLHL11 KPNA2 LYRM7 MLF2 POGK RPL14 SART1 SELENOT STK25 TBC1D2

Column: 41598_2023_30892_MOESM3_ESM.xlsx-GSE5281-Unnamed_786
Caption: infection (Fig. 1a and Supplementary 1). Pathway Analysis of upregulated genes showed AGE-RAGE and p5**3**  Supplementary Information 3
Genes (15): ANKRD54 ARHGDIA COPE GPAA1 HDLBP KLHL12 NFE2L1 NME1 RCN2 RPAIN RPL7 TADA1 TFCP2 TXNDC12 ZNF200

Column: 41598_2023_30892_MOESM3_ESM.xlsx-GSE5281-Unnamed_787
Caption: infection (Fig. 1a and Supplementary 1). Pathway Analysis of upregulated genes showed AGE-RAGE and p5**3**  Supplementary Information 3
Genes (17): ACACA AREL1 CCAR2 DAZAP1 GHITM IARS1 KLHDC9 METTL18 NFE2L2 RHOB RPL15 TECR TOMM20 TRAPPC13 TUBGCP6 VGF ZXDC

Column: 41598_2023_30892_MOESM3_ESM.xlsx-GSE5281-Unnamed_788
Caption: infection (Fig. 1a and Supplementary 1). Pathway Analysis of upregulated genes showed AGE-RAGE and p5**3**  Supplementary Information 3
Genes (18): CCNT1 CMIP CNOT8 GFM1 H2AC6 INTS10 KDM5A NXT1 PEX3 PIN1 PIP4K2A PSMD8 PTBP3 RAD51C RASSF3 RTN4 UBALD1 ZNF589

Column: 41598_2023_30892_MOESM3_ESM.xlsx-GSE5281-Unnamed_789
Caption: infection (Fig. 1a and Supplementary 1). Pathway Analysis of upregulated genes showed AGE-RAGE and p5**3**  Supplementary Information 3
Genes (17): AP2A1 CNDP2 CYC1 EIF4G3 GFM2 HSP90AB1 IRF1 KRABD5 NFX1 NOM1 PIN4 PIP4K2B PRP4K PSMD7 PTP4A1 RPL18 YY1

Column: 41598_2023_30892_MOESM3_ESM.xlsx-GSE5281-Unnamed_790
Caption: infection (Fig. 1a and Supplementary 1). Pathway Analysis of upregulated genes showed AGE-RAGE and p5**3**  Supplementary Information 3
Genes (17): AATF ARRB2 ATP5MC3 DALRD3 DIP2B EFTUD2 EIF4G1 EPHB4 FAF1 FTSJ1 MYD88 NAA38 RUVBL2 STRAP TCAIM TRAPPC2L ZFYVE27

Column: 41598_2023_30892_MOESM3_ESM.xlsx-GSE5281-Unnamed_791
Caption: infection (Fig. 1a and Supplementary 1). Pathway Analysis of upregulated genes showed AGE-RAGE and p5**3**  Supplementary Information 3
Genes (17): ATP5MC2 ECPAS FUNDC2 GDI2 KDM2A KLHL20 NFE2L1 PSMD4 RBM14-RBM4 RBM23 RPL37A RUVBL1 SFT2D3 TMEM147 TTC9C UMPS ZFP1

Column: 41598_2023_30892_MOESM3_ESM.xlsx-GSE5281-Unnamed_792
Caption: infection (Fig. 1a and Supplementary 1). Pathway Analysis of upregulated genes showed AGE-RAGE and p5**3**  Supplementary Information 3
Genes (16): ALG13 APPBP2 ATP6V0C CHCHD3 EIF4E2 LRPPRC MAPKAPK5 MEF2A MRPL3 OLA1 PHYKPL PMPCB RBM48 SLC25A3 TYRO3 YBX3

Column: 41598_2023_30892_MOESM3_ESM.xlsx-GSE5281-Unnamed_793
Caption: infection (Fig. 1a and Supplementary 1). Pathway Analysis of upregulated genes showed AGE-RAGE and p5**3**  Supplementary Information 3
Genes (18): ABI2 ABRAXAS2 ARHGDIA ATP5MC1 AVPI1 CCDC186 FNDC5 HPRT1 LIMD1 NADK2 NXT1 PMPCA RSRC1 SLC25A53 SOS1 TUG1 WDHD1 ZFP82

Column: 41598_2023_30892_MOESM3_ESM.xlsx-GSE5281-Unnamed_794
Caption: infection (Fig. 1a and Supplementary 1). Pathway Analysis of upregulated genes showed AGE-RAGE and p5**3**  Supplementary Information 3
Genes (17): ARRB2 ASF1A COIL CYCS FNDC4 HCFC1R1 HS2ST1 LRRC59 MLX MRPL1 MVK PTBP1 RAB7A SFT2D1 SLC25A44 TRMT5 TRPC4AP

Column: 41598_2023_30892_MOESM3_ESM.xlsx-GSE5281-Unnamed_795
Caption: infection (Fig. 1a and Supplementary 1). Pathway Analysis of upregulated genes showed AGE-RAGE and p5**3**  Supplementary Information 3
Genes (18): CSNK2A2 ENDOD1 EPM2AIP1 GATD1 IRF2BPL LSM14A MRPL4 PNKP PPP1R13L RNASEH2A SMARCD2 TOMM40 TRAPPC2L TRMT6 TUFM ZNF200 ZNF710 ZNRD2

Column: 41598_2023_30892_MOESM3_ESM.xlsx-GSE5281-Unnamed_796
Caption: infection (Fig. 1a and Supplementary 1). Pathway Analysis of upregulated genes showed AGE-RAGE and p5**3**  Supplementary Information 3
Genes (17): ALMS1 DNTTIP1 HINT1 IQCB1 MFSD8 NADK2 NDEL1 NEDD4L PEF1 PRPF4 PUS1 RBM28 RNF34 RRBP1 SLC25A46 SPG11 ZDHHC24

Column: 41598_2023_30892_MOESM3_ESM.xlsx-GSE5281-Unnamed_797
Caption: infection (Fig. 1a and Supplementary 1). Pathway Analysis of upregulated genes showed AGE-RAGE and p5**3**  Supplementary Information 3
Genes (18): ABI1 ACAD9 AREL1 ARL1 ATXN7L3B EPHA2 FAM161B GAPVD1 HMG20B HMGCR NCK1 NKIRAS1 PPP2CA RBM25 SNAPC5 TSC2 WBP4 ZFP91

Column: 41598_2023_30892_MOESM3_ESM.xlsx-GSE5281-Unnamed_798
Caption: infection (Fig. 1a and Supplementary 1). Pathway Analysis of upregulated genes showed AGE-RAGE and p5**3**  Supplementary Information 3
Genes (17): ATP5PD C1QBP CHST11 LAMTOR2 ME2 PATL1 POLR1F RAB40B RAD23A RBM26 RBM3 SCAMP1 TSC1 UBALD1 UBFD1 XPR1 ZFR

Column: 41598_2023_30892_MOESM3_ESM.xlsx-GSE5281-Unnamed_799
Caption: infection (Fig. 1a and Supplementary 1). Pathway Analysis of upregulated genes showed AGE-RAGE and p5**3**  Supplementary Information 3
Genes (18): ASPH CTNNBL1 DAP3 DBF4 EMC2 FOXO3 FTSJ3 HIRIP3 LIG3 MINK1 PIK3R1 PSIP1 PTPMT1 RNF141 SND1 SPRED2 TAF1B XPO5

Column: 41598_2023_30892_MOESM3_ESM.xlsx-GSE5281-Unnamed_800
Caption: infection (Fig. 1a and Supplementary 1). Pathway Analysis of upregulated genes showed AGE-RAGE and p5**3**  Supplementary Information 3
Genes (16): ANAPC5 ANKRD39 ATP2A2 BCL2L13 CFAP20 DBP EMC7 NCK1 PUF60 RREB1 SCAMP3 SLC25A5 SNRPA1 SNX3 TUG1 UBXN8

Column: 41598_2023_30892_MOESM3_ESM.xlsx-GSE5281-Unnamed_801
Caption: infection (Fig. 1a and Supplementary 1). Pathway Analysis of upregulated genes showed AGE-RAGE and p5**3**  Supplementary Information 3
Genes (18): CDK17 KIF22 LCMT1 LZTFL1 MTR PARP3 RBBP6 RBM39 SCAMP2 SLC25A13 SLC25A53 SNX4 TRPS1 VBP1 ZCCHC8 ZNF512 ZNF571 ZNF668

Column: 41598_2023_30892_MOESM3_ESM.xlsx-GSE5281-Unnamed_802
Caption: infection (Fig. 1a and Supplementary 1). Pathway Analysis of upregulated genes showed AGE-RAGE and p5**3**  Supplementary Information 3
Genes (16): ALDH3A2 CBR4 E4F1 EIF4E2 GSDMD HMGB1 NBPF1 PARP1 RNFT2 SNRNP200 SNRPB2 TAF15 TOPBP1 VPS37C ZFYVE16 ZNF706

Column: 41598_2023_30892_MOESM3_ESM.xlsx-GSE5281-Unnamed_803
Caption: infection (Fig. 1a and Supplementary 1). Pathway Analysis of upregulated genes showed AGE-RAGE and p5**3**  Supplementary Information 3
Genes (17): COPA DDOST GTF3C2 JUND LRRC58 MAPK1IP1L PCBP4 PRKAR1B PRMT1 RANBP2 SFT2D2 SLC38A2 SOD1 SUPT3H TIMELESS UGGT1 YEATS4

Column: 41598_2023_30892_MOESM3_ESM.xlsx-GSE5281-Unnamed_804
Caption: infection (Fig. 1a and Supplementary 1). Pathway Analysis of upregulated genes showed AGE-RAGE and p5**3**  Supplementary Information 3
Genes (18): EMG1 FZD5 GTF3C4 H2AZ1 LRRC56 MIER3 NBN NFYB PDRG1 PNKD PRMT3 PSME3 RELL1 SEC61A1 SLC25A17 SOCS7 SPAG7 ZNF510

Column: 41598_2023_30892_MOESM3_ESM.xlsx-GSE5281-Unnamed_805
Caption: infection (Fig. 1a and Supplementary 1). Pathway Analysis of upregulated genes showed AGE-RAGE and p5**3**  Supplementary Information 3
Genes (18): ABHD17B ATP5MK FZD7 H2AX KIF2A MATR3 MDN1 MIER2 PEF1 RNF34 SEMA4C SLC25A19 SLC31A1 TBPL1 YWHAQ ZBTB49 ZMAT2 ZNF566

Column: 41598_2023_30892_MOESM3_ESM.xlsx-GSE5281-Unnamed_806
Caption: infection (Fig. 1a and Supplementary 1). Pathway Analysis of upregulated genes showed AGE-RAGE and p5**3**  Supplementary Information 3
Genes (18): AMPD2 ATP5F1D BRMS1L CSDE1 GLS2 LRRFIP2 MAK16 PIK3C3 PPP2R5B PTGES3 PTPN11 RAI14 RDX TMSB10 TUBGCP2 UBC UQCRC2 ZBTB11

Column: 41598_2023_30892_MOESM3_ESM.xlsx-GSE5281-Unnamed_807
Caption: infection (Fig. 1a and Supplementary 1). Pathway Analysis of upregulated genes showed AGE-RAGE and p5**3**  Supplementary Information 3
Genes (17): ATP6V1A CFAP36 DHX36 EEF2 FOXK2 H2AZ2 LETMD1 PNRC2 PRORP RANBP6 RNFT2 SFI1 UBFD1 UCHL3 WBP4 YWHAH ZNF561

Column: 41598_2023_30892_MOESM3_ESM.xlsx-GSE5281-Unnamed_808
Caption: infection (Fig. 1a and Supplementary 1). Pathway Analysis of upregulated genes showed AGE-RAGE and p5**3**  Supplementary Information 3
Genes (17): ANKRD49 CGGBP1 GPN3 GTF3C1 ITFG2 KLF6 LRP8 RAB11A RBM33 RPRD1B STX12 SUPV3L1 TAF8 TFCP2 THADA TSPAN4 ZCCHC7

Column: 41598_2023_30892_MOESM3_ESM.xlsx-GSE5281-Unnamed_809
Caption: infection (Fig. 1a and Supplementary 1). Pathway Analysis of upregulated genes showed AGE-RAGE and p5**3**  Supplementary Information 3
Genes (17): BCL2L13 BTF3L4 CLIP1 FA2H GGCX NDUFB5 RAB11B RABGAP1 RBBP4 RBL1 RBM14 RBM42 RPRD1A SNX9 UCHL5 ZBTB40 ZNF277

Column: 41598_2023_30892_MOESM3_ESM.xlsx-GSE5281-Unnamed_810
Caption: infection (Fig. 1a and Supplementary 1). Pathway Analysis of upregulated genes showed AGE-RAGE and p5**3**  Supplementary Information 3
Genes (18): ARL6IP1 ATAT1 ATG101 BPTF CDK13 DDAH2 GLRX3 LRRC8A NDUFB3 NME1 NUCLEOLIN PARPBP PUF60 RANGRF RBM12 STK4 TUBGCP6 XIAP

Column: 41598_2023_30892_MOESM3_ESM.xlsx-GSE5281-Unnamed_811
Caption: infection (Fig. 1a and Supplementary 1). Pathway Analysis of upregulated genes showed AGE-RAGE and p5**3**  Supplementary Information 3
Genes (18): ASB7 BCKDHB CPEB3 EXOSC5 GOLGA2 KATNB1 KLHDC4 LRRC8B MDM4 NR6A1 RAB11FIP3 RETSAT RPUSD4 THRAP3 UGGT2 ZFP36L2 ZNF559 ZNF668

Column: 41598_2023_30892_MOESM3_ESM.xlsx-GSE5281-Unnamed_812
Caption: infection (Fig. 1a and Supplementary 1). Pathway Analysis of upregulated genes showed AGE-RAGE and p5**3**  Supplementary Information 3
Genes (18): CNNM2 CPEB4 CPSF7 CTSA DPP7 ERP29 FOXK2 GLUL MDN1 MRPL18 PGRMC2 POC5 PRPF31 QRICH1 TRAPPC6B UGGT1 YWHAZ ZNF653

Column: 41598_2023_30892_MOESM3_ESM.xlsx-GSE5281-Unnamed_813
Caption: infection (Fig. 1a and Supplementary 1). Pathway Analysis of upregulated genes showed AGE-RAGE and p5**3**  Supplementary Information 3
Genes (18): CDC42SE2 CPSF6 DR1 FAU MEST MTMR9 NAA16 NFX1 NHP2 PPM1K RFT1 SERTAD1 SFPQ SKP1 SLC12A2 SLC25A3 SURF4 TASP1

Column: 41598_2023_30892_MOESM3_ESM.xlsx-GSE5281-Unnamed_814
Caption: infection (Fig. 1a and Supplementary 1). Pathway Analysis of upregulated genes showed AGE-RAGE and p5**3**  Supplementary Information 3
Genes (17): ACSL3 ATP6V1H CLTC COPS7A DNASE2 GORASP2 HEATR3 HELQ HNRNPH3 HSD17B12 HSP90AB1 NUP42 PAICS PPP1R14B SMARCE1 TAF4 ZBTB11

Column: 41598_2023_30892_MOESM3_ESM.xlsx-GSE5281-Unnamed_815
Caption: infection (Fig. 1a and Supplementary 1). Pathway Analysis of upregulated genes showed AGE-RAGE and p5**3**  Supplementary Information 3
Genes (17): ABCB8 ANLN ATP6V1D CBX5 CUL4A DTYMK EFCAB14 HSD17B10 MAD1L1 MRPS18C MTREX NDUFA7 PEX3 RAB3GAP1 TAF1 TRIM8 ZC3HC1

Column: 41598_2023_30892_MOESM3_ESM.xlsx-GSE5281-Unnamed_816
Caption: infection (Fig. 1a and Supplementary 1). Pathway Analysis of upregulated genes showed AGE-RAGE and p5**3**  Supplementary Information 3
Genes (18): ANKRD17 BPTF CD59 DSTYK ENTR1 INTS7 LRP8 MMAB MRPL4 MTMR4 RBKS RHBDD3 RHEBL1 RRAGA TBC1D5 TOMM6 TRIO UBLCP1

Column: 41598_2023_30892_MOESM3_ESM.xlsx-GSE5281-Unnamed_817
Caption: infection (Fig. 1a and Supplementary 1). Pathway Analysis of upregulated genes showed AGE-RAGE and p5**3**  Supplementary Information 3
Genes (18): AAAS AAK1 ABHD2 EEIG2 FUNDC2 GALNT11 GOLGA5 INTS6 IRF1 MAML1 MGA RBMS2 RHBDD2 SCAND1 SLC20A2 SLC25A28 SMAD2 VDAC2

Column: 41598_2023_30892_MOESM3_ESM.xlsx-GSE5281-Unnamed_818
Caption: infection (Fig. 1a and Supplementary 1). Pathway Analysis of upregulated genes showed AGE-RAGE and p5**3**  Supplementary Information 3
Genes (18): ANKRD11 AP3S1 CBX3 CCT8 ENO1 ETFDH FOXJ3 HSPA9 IQGAP3 MRPL2 NAA38 RCOR3 RPS10-NUDT3 TUBGCP6 VDAC1 ZNF607 ZNF627 ZWILCH

Column: 41598_2023_30892_MOESM3_ESM.xlsx-GSE5281-Unnamed_819
Caption: infection (Fig. 1a and Supplementary 1). Pathway Analysis of upregulated genes showed AGE-RAGE and p5**3**  Supplementary Information 3
Genes (18): ACBD6 AGFG2 ANKRD12 BRD3 EXOSC2 EZR GABARAP HMG20A IMMT INTS9 MDM4 NDUFA10 NXF1 RBM22 SLC20A1 TP53INP1 TPGS1 UQCC1

Column: 41598_2023_30892_MOESM3_ESM.xlsx-GSE5281-Unnamed_820
Caption: infection (Fig. 1a and Supplementary 1). Pathway Analysis of upregulated genes showed AGE-RAGE and p5**3**  Supplementary Information 3
Genes (18): AURKAIP1 DCAF4 EXOSC1 GOSR2 GUCD1 HELQ IDH1 IFNGR1 LRRC8D MCCC2 MCOLN1 MUC1 NCK1 NOL7 NUCKS1 PTPRS TARS1 ZNF653

Column: 41598_2023_30892_MOESM3_ESM.xlsx-GSE5281-Unnamed_821
Caption: infection (Fig. 1a and Supplementary 1). Pathway Analysis of upregulated genes showed AGE-RAGE and p5**3**  Supplementary Information 3
Genes (18): ABHD5 CCDC127 CCT5 CWC25 DCAF7 FAM168A HSPH1 NMD3 NXT1 PBLD PTCH1 RAD23A RECQL SLC25A38 SREK1IP1 TAF1D TCF12 ZNF622

Column: 41598_2023_30892_MOESM3_ESM.xlsx-GSE5281-Unnamed_822
Caption: infection (Fig. 1a and Supplementary 1). Pathway Analysis of upregulated genes showed AGE-RAGE and p5**3**  Supplementary Information 3
Genes (17): ACSL4 ANKMY2 ASPSCR1 BMS1 CMIP DCAF6 DPH3 HELZ ITPKA LRRC8B NXT2 PCSK7 PHF21A SLC25A16 SLC25A32 UGP2 VTI1A

Column: 41598_2023_30892_MOESM3_ESM.xlsx-GSE5281-Unnamed_823
Caption: infection (Fig. 1a and Supplementary 1). Pathway Analysis of upregulated genes showed AGE-RAGE and p5**3**  Supplementary Information 3
Genes (18): CFAP20 CNNM2 COQ9 DNAJC12 EMC1 H3C2 HAX1 HMBOX1 JDP2 JMJD6 NGRN NPM1 PPP2R3C RSU1 SLC25A36 TATDN1 TNFRSF13C TPGS2

Column: 41598_2023_30892_MOESM3_ESM.xlsx-GSE5281-Unnamed_824
Caption: infection (Fig. 1a and Supplementary 1). Pathway Analysis of upregulated genes showed AGE-RAGE and p5**3**  Supplementary Information 3
Genes (17): CERT1 COQ6 CREB3L2 ESD FIS1 HES1 MDH1B MRPL3 PCSK4 POLR1F RNF166 SEC23B SLC25A19 SMAD6 THUMPD3 YIPF2 ZNF267

Column: 41598_2023_30892_MOESM3_ESM.xlsx-GSE5281-Unnamed_825
Caption: infection (Fig. 1a and Supplementary 1). Pathway Analysis of upregulated genes showed AGE-RAGE and p5**3**  Supplementary Information 3
Genes (15): CNNM3 COQ4 DNAJC16 DOP1A IMMP2L METTL5 MRPL1 PIK3C3 PIP4K2B RBM39 S100PBP TMEM147 TXNDC16 VTI1B YIPF5

Column: 41598_2023_30892_MOESM3_ESM.xlsx-GSE5281-Unnamed_826
Caption: infection (Fig. 1a and Supplementary 1). Pathway Analysis of upregulated genes showed AGE-RAGE and p5**3**  Supplementary Information 3
Genes (18): AAMP ACADSB AFG3L2 ASAH1 CAPRIN1 CAPZB CCAR1 CRIPT EIF2S1 GPBP1L1 KDM4C LSM3 POGZ PPP1R12B REV3L RTTN TAF15 ZNF266

Column: 41598_2023_30892_MOESM3_ESM.xlsx-GSE5281-Unnamed_827
Caption: infection (Fig. 1a and Supplementary 1). Pathway Analysis of upregulated genes showed AGE-RAGE and p5**3**  Supplementary Information 3
Genes (18): BRWD1 CARHSP1 CCT6A CHERP CYB5B JUNB KANSL3 KIF1B MCTS1 MIB2 NMRAL1 PDE8A PHLPP1 SEC22B SUMO1 TAF13 TBL1X UXT

Column: 41598_2023_30892_MOESM3_ESM.xlsx-GSE5281-Unnamed_828
Caption: infection (Fig. 1a and Supplementary 1). Pathway Analysis of upregulated genes showed AGE-RAGE and p5**3**  Supplementary Information 3
Genes (18): AHNAK BDP1 CNOT4 COQ4 H4C8 HMG20A MECR METTL8 NDUFA6 PAXBP1 PDE12 PSPH QSOX2 RPA2 SELENOT SLC12A9 TAF10 ZNF264

Column: 41598_2023_30892_MOESM3_ESM.xlsx-GSE5281-Unnamed_829
Caption: infection (Fig. 1a and Supplementary 1). Pathway Analysis of upregulated genes showed AGE-RAGE and p5**3**  Supplementary Information 3
Genes (17): ABHD17B CNOT6 COPE CTSB DIAPH1 IMP3 KDM2A MAPKBP1 MMAB PIH1D1 RANBP2 SEC22A SPG11 TMEM165 TRMT11 TTLL12 UBE2G1

Column: 41598_2023_30892_MOESM3_ESM.xlsx-GSE5281-Unnamed_830
Caption: infection (Fig. 1a and Supplementary 1). Pathway Analysis of upregulated genes showed AGE-RAGE and p5**3**  Supplementary Information 3
Genes (17): ATR CNOT7 DIS3L2 DLG1 GLCE KDM2B KDM5B MIB1 NCOA2 NDUFA2 PMM1 RANBP1 RNFT2 SCAF11 TAF8 TM9SF3 ZFPM2

Column: 41598_2023_30892_MOESM3_ESM.xlsx-GSE5281-Unnamed_831
Caption: infection (Fig. 1a and Supplementary 1). Pathway Analysis of upregulated genes showed AGE-RAGE and p5**3**  Supplementary Information 3
Genes (18): ANKRD50 CCNG2 DAZAP2 EHMT1 EZR FER GTF3C1 IMMT IMP4 MED8 MRFAP1L1 PMM2 PTGES3 STARD3NL TADA3 TAF7 TRPC4AP VPS37C

Column: 41598_2023_30892_MOESM3_ESM.xlsx-GSE5281-Unnamed_832
Caption: infection (Fig. 1a and Supplementary 1). Pathway Analysis of upregulated genes showed AGE-RAGE and p5**3**  Supplementary Information 3
Genes (18): ANKHD1-EIF4EBP3 DLG2 FAF1 GHITM GTF3C2 IARS1 MBOAT2 MIF MLH1 MMD MRPL27 PFN2 PRPF4 PYCR3 QRICH1 RAD23A SPC24 TRMT1

Column: 41598_2023_30892_MOESM3_ESM.xlsx-GSE5281-Unnamed_833
Caption: infection (Fig. 1a and Supplementary 1). Pathway Analysis of upregulated genes showed AGE-RAGE and p5**3**  Supplementary Information 3
Genes (16): CTNS DDOST DHX40 EIF5A2 GDI2 MAD2L1 MED7 MRPL28 NCOA3 NDUFB6 NF2 PACRGL RSL1D1 TMEM116 TSLIG3B TTC9C

Column: 41598_2023_30892_MOESM3_ESM.xlsx-GSE5281-Unnamed_834
Caption: infection (Fig. 1a and Supplementary 1). Pathway Analysis of upregulated genes showed AGE-RAGE and p5**3**  Supplementary Information 3
Genes (16): BBIP1 CCDC167 DTNB LACTB2 NDUFB5 NKIRAS1 NR6A1 PI4KA PIK3C3 PRPF6 PSMD8 RNF146 SARNP SFT2D3 SLC25A38 TAF4

Column: 41598_2023_30892_MOESM3_ESM.xlsx-GSE5281-Unnamed_835
Caption: infection (Fig. 1a and Supplementary 1). Pathway Analysis of upregulated genes showed AGE-RAGE and p5**3**  Supplementary Information 3
Genes (18): ATP5MC2 BCCIP CCDC174 ERLIN2 ERP44 MRPS2 NFKBIB PPP1R3E PRMT6 PSMD9 RAB39A RNF13 SEC22B SLC25A37 TIPRL TRIP13 UBA52 ZBTB48

Column: 41598_2023_30892_MOESM3_ESM.xlsx-GSE5281-Unnamed_836
Caption: infection (Fig. 1a and Supplementary 1). Pathway Analysis of upregulated genes showed AGE-RAGE and p5**3**  Supplementary Information 3
Genes (13): ATP5MC1 ELMO2 GPSM2 MRPL24 MTRF1L NDUFB2 NUP42 PRC1 PRMT7 RBM45 RNF122 TMEM158 ZFYVE27

Column: 41598_2023_30892_MOESM3_ESM.xlsx-GSE5281-Unnamed_837
Caption: infection (Fig. 1a and Supplementary 1). Pathway Analysis of upregulated genes showed AGE-RAGE and p5**3**  Supplementary Information 3
Genes (18): ANO6 CHMP4B CXXC1 HS2ST1 LPCAT4 MRPL30 P4HB PARP12 PPME1 PRMT2 PSMD5 PTBP1 SLC25A11 TAF3 TAGLN2 TOMM5 USP36 VPS26A

Column: 41598_2023_30892_MOESM3_ESM.xlsx-GSE5281-Unnamed_838
Caption: infection (Fig. 1a and Supplementary 1). Pathway Analysis of upregulated genes showed AGE-RAGE and p5**3**  Supplementary Information 3
Genes (17): CCDC88A EIF6 FOXK2 LAP3 MEF2A MFSD8 PPP6C RGMB RNF141 RPL26L1 SBF1 SCG2 SLC25A36 SLC25A6 TOMM6 TSC22D2 VPS26B
